Gene lists read by software from the paper's tables and supplementary files (Rummagene). Names were converted to human gene symbols, whatever the organism studied; row order is not kept.

Genes (5): FCSK, MATK, PHYHIPL, SLC45A1, TXLNA
Column: mmc2.xlsx-Tab_3-Unnamed_1

Paper: PMC12627897
